Paper: PMC12494647 (part 1 of 8)
Source: Rummagene, which extracts columns of genes from supplementary tables. Genes are given as human symbols even where the study used another organism, and not in the table's order.

Column: 10519_2025_10233_MOESM1_ESM.xlsx-supplementary_table_index-Table
Genes (16): RPS27 RPS25 RPS28 RPS15 RPS13 RPS23 RPS20 PSMD1 RPS21 RPS5 RPS18 RPS24 RPS26 RPS17 RPS16 RPS19

Column: 10519_2025_10233_MOESM1_ESM.xlsx-S2_valid_genetic_instruments-Unnamed_1
Genes (1719): MRC2 IDI2 EPHA10 TFF2 ULK3 C5 CD7 REG1B PRDX1 SERPIND1 PSMB1 PXYLP1 NIT2 ISG15 B3GNT2 CD163 CD33 IL2RA SIRT3 GGH REXO2 CCL22 RARRES2 PRDX3 CLEC4C NRCAM ANXA1 MCL1 CCNH SEMA3G MATN3 ACADVL TNFSF8 SERPINA4 WFIKKN2 NADK SCARF1 ARHGAP45 FAHD1 ENDOU DPEP2 DNPH1 IDH1 RALB CALCB GCKR UNC45A GPCPD1 CHAD CHGB S100A6 RBP4 TNFRSF21 TMEM106B CST1 TIMP4 GUCA2B ERBB3 GREM2 SFTPB NID2 MDH1 RCN1 TNFAIP8 IGLL1 MMAB VAV1 PMM1 PROK2 ADAMTS5 DLL1 LYPD3 PLAU ENPEP FGF23 RIPK2 PPIC TFPI2 TIMP3 CPQ THSD1 MAPK8 NETO1 MRC1 APOL1 SOD3 SEMA4A CPXM1 CST2 NOG PCDH10 KYNU BRSK2 CFHR1 TNFSF13B COL2A1 LRRC4B CFI SRL TMEM190 ECH1 IGFALS CAT MIA CD200 FLRT3 POMGNT2 MAPKAPK2 NSF ANXA5 ST6GALNAC6 BPGM NME2 SEC22A CKMT1A SDCBP2 HAPLN1 MDGA1 BCAT2 GPC1 CRNN POFUT3 HPSE PKLR ANGPTL3 MYOM2 C3 RNPEP RECQL HSPG2 PRMT3 CRELD1 LACRT SMAP1 OLFML3 STX1A RRM1 MGAT1 PRSS22 FCMR RAD51D GLB1 KLKB1 ENTPD5 RAB22A APMAP ADGRF5 IL36R UBXN2B HAVCR2 CCL17 TAC1 SELE EPHA4 CNTN2 MIF ST3GAL1 PLCG1 IFI16 GUK1 VAT1 CPZ GPNMB SMPDL3A QPCT GALNT16 PLXDC2 PGM2 MARK3 PDCD1LG2 PIP4K2A TCN1 ITIH5 EPHB6 NT5C2 FBP2 GMFG TPST1 CA12 IL6R ITGA2 LRP12 RET EBI3 ENPP5 IRAK4 HSPB1 HSD17B7 TEK NPPA HBQ1 VIT ADK PTGFRN MBL2 FBP1 COL3A1 AKR1B1 CFL2 PLA2R1 GSTZ1 MAGI2 SCGN PUS1 POGLUT1 TNFRSF11B GFRAL DKKL1 SERPINE1 RBP5 GLIPR1 IL20RA ASL ITLN1 DSCAM SCARA5 SMOC2 PSAPL1 BMP7 CTSB ZG16B LRRC15 NFKB1 PROS1 PPFIA1 AP2A2 ISCU LILRB5 CXCL1 RBM17 TIMP2 HINT1 SPON1 CRP PECR APOE SERPINE2 YEATS4 HHIP NT5C3B TF IL5RA KRT20 SPINT1 EGF UBE2C PSAP ABHD10 RAP1GDS1 C1S KREMEN1 RAB31 SDSL IL11RA UCMA SNX8 APOA1 PARVA PTPRU DEFB1 IGF2R ACAT1 VIM PPIL1 AOC1 ALOX15B ANTXR2 NPTX2 RELT CA13 GCLM SFRP1 THBS1 BPNT2 FASN TPSAB1 LIFR KCNAB2 KL CLEC11A SCIN NBL1 NRXN3 B3GAT3 A2ML1 HEXB RETN TREM2 CD109 PPCS CMPK1 SPOCK3 FSTL1 GABARAPL2 VWF CD48 CCL23 DEFB4A FAP NPL GAS6 CD59 FAH GLRX2 CTF1 CRTAC1 LRIG1 ADI1 COL9A1 PCYOX1 EFNA5 TMEM132B ALKBH3 IL12RB1 GREM1 IL1R2 GAPDH CCL3L1 STAT6 MFNG CCM2 XPNPEP1 DNAJB1 POR ADA2 HSPA13 CXCL10 NT5E IDUA COLGALT1 RSPO4 GM2A IFNLR1 CNRIP1 CROT NT5C TREML1 CCL8 FGG SH3GLB2 TGFBR3 ATF6 DNAJC27 GSTP1 LYPLAL1 RTP4 FCN2 SERPINA1 CILP2 MCEE RNASE1 TLR1 PKDCC IL33R GNLY CTRB2 SIGLEC9 RMDN1 TCN2 MX1 IFNGR2 NELL1 SERPINA9 CCS IMPA1 PTPRJ PRTN3 VEGFA HMOX1 IGSF3 TPP1 CLEC12A IBSP RSPO3 GSTT1 IL17RA SLITRK6 OSMR LANCL1 GRAMD1C CHST4 FCRLB PDGFRL KLK7 CHMP2B FMOD TNFAIP6 NNMT METTL24 JUND SNAP29 SPOCK2 SLIT2 EDIL3 MYORG B4GALT1 NAP1L4 IL16 PIP LRP11 ENO2 FABP2 INHBB DYNLL2 IGFBP6 HP PRSS3 PLEKHA7 GAA DDOST KLK3 CDNF NUDT5 TTL IDI1 LY9 LGR4 HPCAL1 LMAN2L GLIPR2 AMIGO2 NT5C3A HEXIM1 RNASE6 MAPK12 BOC BCAN OMD NMT2 TNFAIP3 SULT2A1 AFM HSD17B14 TNR NUDT9 ROBO1 HS3ST3B1 SEPTIN11 GHR APCS BTNL8 PEBP1 NCR1 FJX1 APOC1 SPARC ACYP2 CHGA IL7R GUSB GMPR2 HK2 SEMA6A GNPTG NPTX1 ARG2 AMY2A FGF2 PAK4 PLA2G12B IL9 RFK AHSG HABP4 DNAJB12 PI3 PLTP CAPN2 NID1 MTHFS PENK LYN DTX3L GLCE MCF2L ALCAM VWA2 CPLX2 ICOSLG CEMIP2 PSG7 IHH EPHB1 HOMER2 PPT1 ITPA RRBP1 GSTM4 HNRNPAB COL18A1 BLVRB MMP13 FCGR2A BCAM PTEN PDGFRB B4GALT2 DLK2 CD46 ALDH2 GNRH2 GAS1 ADIPOQ CD86 CTRB1 CD68 SEMA3C YWHAB CCL7 PRPSAP2 ESD MDK DBI FCN1 LCP1 SLITRK3 ADAM23 LHB PLCG2 NAGLU DNAJB6 TXNDC5 LEFTY2 GIP PARP1 CD36 HTN3 PLXNB2 CHI3L1 ENPP2 FGL2 SELP MANF MASP1 POLI CPB1 PZP SPINK7 SCG3 SERPINA3 TGM2 QDPR DECR2 PRKCSH GOLM1 C1orf198 XXYLT1 KLK10 LDHC C1QC CNTN1 NPPB FLT4 ADAM22 PLOD3 RGMA GSS SRGN FAIM RABEPK CCL18 MVD LY75 NLGN1 DNAJC17 GLYAT MPPED2 SERPINH1 CA11 ADH1A SPON2 CA6 IGF1R LRRC32 BID PRCP CRISPLD2 CBR3 CCL25 UXS1 FAM3D GSTO1 CHST11 HPGDS C8G GALNT13 ATRN EFEMP1 APOF AK1 PMVK THBS2 FSTL4 HTRA1 FUT3 RHOC ACADM PLAUR SEMA4D ACAP2 RSPO1 EFNB2 PCOLCE2 EMILIN3 GSTA1 AKR7A2 PLG GP6 NTNG1 WFIKKN1 SPARCL1 TWF1 POFUT1 SULT1A3 LRP4 RRM2B F7 SPATA20 CASP3 PCSK2 NRP1 MGAT2 CYRIB SECTM1 MGAT4B COL15A1 UBE2F NOTCH1 IFNAR1 PC CST6 PNLIPRP1 PACSIN3 TIE1 SPINK1 APOB MTRF1L APOL3 MTMR6 SEZ6L WFDC2 B3GALT6 PGM1 DNAJB11 PREP PDE3A COCH IL27RA CLN5 CD160 CYB5D2 UNC5C SERPINB1 ASF1A CRLF1 CXCL6 WBP2 PTGR1 RIDA AP4M1 HDHD2 APRT MSMP ACAN ARF4 ACADSB CRTAM IGFLR1 ECI2 GCDH NUDT2 ADH7 FABP4 MOB1A S100A4 KIR2DL3 NCF1 KRT1 SHBG C1orf56 LILRA3 BPI CAMP CCDC134 RIGI EGLN1 PSG9 SPINK4 PGLYRP1 GZMB PCSK1 LGALS8 MYO6 FYN SNCA CACNA2D3 CREG1 CFHR5 SPHK1 ENG EIF2B1 DUT CA1 SMAD1 PARK7 ARPC1B REN FCRL6 PDE4A CPOX MAD1L1 CD274 RNASE2 SERPINB5 C6 CDH5 FCGR2B CAPG LDHA DPEP1 LIMA1 HAPLN4 SERPINB13 MXRA7 REG4 NT5M F11 DEF6 F13B SIRPG TAPBPL KLK14 ENTPD6 MET CRABP2 DUSP28 FKBP2 PKP2 NPW GRN EREG VWA1 PHPT1 TCL1A GZMA NEGR1 TNFRSF19 SCUBE3 HAGH COL10A1 TLR3 ECHS1 S100A12 MAP1LC3A SLAMF7 BPIFB1 FOLR2 DARS2 ANGPT2 RAB2A ICAM5 USP15 SRI FTCD VTA1 RNASE3 TNFSF14 PTN DNAJC30 SERPINA11 ABLIM3 VTN TP53I3 TXNL4B GMPR NPTXR TMEM9 LILRB2 BPIFA2 BPNT1 HBZ ALDOC RPE CCL15 CACYBP CXCL11 C7 NAAA ATXN3 C9 BDNF TREML2 ANG IL22RA2 KLK13 APOA4 ACP5 PDHX NTRK2 SCO2 INHBA LSAMP MMP8 NDE1 ART3 SNPH ACP1 ELMO1 GXYLT1 LMAN2 NUDCD3 HGD UGT1A6 SPINK6 AGFG1 PLA2G7 CCL28 STX7 IGSF8 ITPKA TSG101 LAG3 KNG1 CMBL ARFIP1 PSME2 HSF1 PF4V1 PAICS OGN NSFL1C B3GLCT IL1RAP SEPSECS CALCOCO2 CR2 ALDH3A1 BOLA1 CA8 LDHB UGDH RBP1 AKR7A3 INSL5 PDIA5 CLMP CEL PPP1R1A SERPINB4 TMEM132C PCDH9 CARD9 DKK1 FOLH1 SFRP4 B4GALT6 RPN1 MPO SH3BGRL3 DARS1 IRF3 HIBCH IGLON5 F2 DPP7 G3BP1 ITIH1 GDF15 ECI1 PDLIM4 SNX1 PRSS57 NPNT MANSC1 UBASH3B ACBD6 CST7 COL1A1 DNAJA4 CSGALNACT2 CHST9 MYBPC1 DLK1 LILRA6 CD200R1 CDKN1B SAA4 CDON NTRK3 GRPEL1 IL6ST APCDD1 FTL FAS EPHA5 COL6A1 RAB6B COL6A3 SEMA6B SERPINA12 NOTCH3 LGALSL REG1A ALPG JAG1 FLRT2 COL28A1 AGT LTF IL18RAP EDAR FKBP1B SBDS PROC HS6ST3 AP1G2 KIAA1549L THYN1 COLEC12 PNP TAGLN2 SIGLEC1 MAPRE2 NTN1 GP1BA NAE1 AKR1D1 RAB1A SLPI PEAR1 FCER2 VNN2 C1RL RARRES1 PMM2 EFS MGAT4C FIS1 OPCML CCL16 GSR MMP10 COMP SPINT2 CSRP1 S100A16 IL17B CD55 IRAG1 CRHBP FH CFH CLSTN1 PDGFD CFHR2 LGR5 C1QL1 SAA2 TMEFF1 NRP2 PDLIM1 SH3BGRL2 ADH1C STARD5 LOXL3 PPIE ST8SIA6 DCXR LCT OBP2B NAXE CD14 USP8 B3GNT8 UBE2N KPNA6 TGFBI CRYGD NISCH GALNT3 MAN1C1 WARS1 GPC6 CDCP1 MAN2B2 CREB3L4 LBP FGFR1 NUCB1 TRIO PTGR3 PPA1 TIRAP QSOX2 NMT1 MYOC TES NCAM1 SIRPB1 TEC HMG20A OAS1 LRRC4C DOK2 CX3CL1 MANBA C1R HAVCR1 CNDP1 STX8 TMEM132D APP IGDCC4 F5 CCL4L1 CHCHD10 ITIH2 SULT1C2 MST1 CCL19 POLM PDK1 LILRB1 SORCS1 SF3B4 IVD OXT ROBO2 DCTPP1 LRRTM2 CLPS ADH6 CLEC3B MANEA PTPN9 SV2A PYGL PLOD2 ENGASE RAB2B AKR1A1 SCARF2 TYRO3 TBCE KDR PPP2R5A FCGR3B MAPK3 SCUBE1 SNUPN AKR1C4 SIGLEC14 FUT8 CLEC4G LAP3 FBLN5 AGRP NEO1 PGLYRP2 DMKN ASIP ARL3 CFHR4 RRAS2 VEGFC CPLX1 TLL1 AZGP1 MANSC4 MATN4 SIAE PFKM MMP1 C4BPA BTD UROS ALAD SWAP70 DNAJB14 ICAM1 IFIT3 TLE5 TNFRSF1B CPB2 APOBEC3G LEPR FRZB ABL2 CLIC5 PCBD2 NQO2 ZFAND1 CHL1 NCAN TNFRSF1A CTSF LRP10 AMY2B FN1 CLSTN2 LAYN CHST12 RGMB PLA2G2A SPINK2 KLK12 SOST CTSS OLFM3 LILRA2 SLITRK5 OXSM EFNA3 PTK7 CNP NLGN2 SORD GRHPR KLK8 PMEL FABP1 LYVE1 BIN1 THG1L CBLN1 PTPRS PLXND1 TXNDC12 PDE5A LRIG3 CCL21 PLEKHA1 FOXO3 CNN1 CNTNAP2 GPT LAMC2 HADH CD300A ADM2 PSMD9 CPNE1 SFTPD SEMA3E LIPN CD300C BDH2 IGFBP1 FCRL1 MMP12 ISOC1 BCL10 NAGK PDCD6 PRSS8 MTFR1 GORAB LCN1 POGLUT3 LILRA4 PLXNA4 TNFRSF6B PSME1 PPP1R14A MESD MAP2K1 IDO1 S100A2 MUSK GRAP SUMO3 TAX1BP3 GSN GLRX THBS3 ACSF2 ENPP7 STIM1 HBEGF CRADD TSTD1 ERAP1 IFNGR1 TPI1 HS6ST1 LECT2 FUT5 PIANP GATM SERPINA5 MAPK9 ERO1B EPO ARRB1 ARG1 POSTN ASRGL1 GSTM1 GPX7 ANXA11 PYY BCHE TAGLN KIT EPHB2 MMP7 ZYX CTSZ ADH4 CHST15 GLUL SERPING1 PLD3 CTSE OAF XRCC4 PGLYRP3 OLR1 MTHFSD HEBP1 MTHFD1 IL12B CR1 THBS4 GKN2 NECTIN2 CASS4 FLII H1-10 MAP3K3 HGFAC PGLS ARL4D ERN1 FSTL3 ACE SMPD1 UROD ANKRD27 PSG3 APOH DKK3 LCN2 LARGE1 MSR1 GLTPD2 SLAMF6 VWC2 MTHFD2 SAA1 ALDH1A1 GZMK AMBP NOTUM ARHGEF25 DDC BMP1 S100A9 C1QTNF3 PXDN FAM177A1 OLFM2 KLRB1 SLITRK1 PLXNC1 ARB2A ACAA1 TGM4 DSG2 FAM3B GC A1BG ADGRG1 MMP19 FGFBP1 MTPAP SERPINF2 CRAT DEFB104A GMDS ANGPT1 PATE4 PNKP PDCD6IP NT5DC3 ADGRE2 MUC16 SPINK5 MFAP2 FER SUB1 FKBP7 ADH5 RNASET2 TIMD4 PCSK7 CNTN5 A2M ACOT13 CD8A FCRL4 REG3G ENSA RGS18 UBLCP1 ARHGAP25 TARS1 ADAMTSL1 FHIT KRT5 LRPAP1 CTSH UNC5D TIGIT GFRA1 COL6A2 CXCL9 HMGCS2 RTN4R MFAP4 CPA4 CFD C1QTNF5 ROR1 TINAGL1 NME4 CST4 QPCTL INSR CNTN4 DAPK2 CHI3L2 CERT1 APLP2 SPART ESS2 ACP6 GSTM3 CTSO TCEA2 HGF MMP2 LPO CSF2RB SOSTDC1 CNPY3 GDF7 EVL CPN2 MATN2 SRA1 RPS6KA1 ST13 TFF3 CST3 NAPG ITIH4 AMY1A NUDT12 MAP2K3 IL22 PSAT1 RBP7 A4GALT SMOC1 NTF3 DPY30 IL17RD MDGA2 PLXNA1 PRSS1 DBNL CXCL12 HDGF EIF1AD DCLK1 ELANE DAPP1 CRYBB1 DLD TK2 PLAT FCN3 FCRL3 NANS FCGR3A NFASC EGFR PDCD5 RPIA ICAM4 SVEP1 PIK3CG SCGB3A1 FGFR3 FAM234B WFDC5 ESAM DSC2 SYK NAGPA CDH17 LILRA5 EGFLAM FGR NDST1 EHBP1 UPP1 CDHR5 INPP5B SELENOW ESM1 LYZ ERAP2 AIF1L SIGLEC5 TESC MINPP1 KYAT3 HTATIP2 GFRA2 C1QTNF9 PF4 WIF1 PSMB4 CHKB CXCL16 SHMT1 H6PD CCL3 TXNDC15 LGMN SELPLG CBR1 GGPS1 SAT2 CBLN4 ADAMTS13 KLB PRPSAP1 MPST ANXA2 AGAP2 FAM171B CCDC80 CD72 GLRX3 IL18R1 PTHLH ISLR2 DTD1 AKR1C3 OMG MLYCD PIGR COLEC10 CEACAM8 ITIH3 EPHA1 ASAH2 PAM TFF1 TFRC ERLEC1 ENPP6 DDT PRSS27 EPHA2 SYT11 TRIM3 CSK TMEM106A PRXL2A MRE11 CD58 UAP1 LILRB3 S100A7 DHX58 CLEC1B MMP9 DNER KIAA2013 SELL CCL11 PLAAT2 SH3BP2 HSPH1 RAB21 CCL27 TNFSF15 WWOX STAT3 CRYZ IL2RB FAM162A PDGFRA SEMA4C GRAP2 STAMBPL1 GBP1 LEAP2 METAP1 ADSS1 PCBD1 FAM20B IRF2 NFU1 NECTIN4 SERPINA10 NMB GBP2 MAN1A2 PRKCA TNFRSF17 VPS26A MAPRE1 EPB41 CELA2A HMBS CHIT1 CD209 P4HB FAM20A KIRREL2 NTN4 IGFBP7 BOLA3 CA3 GFER NDRG3 ACY1 SIGLEC6 PLEK ST3GAL6 ECM1 CINP EPHB4 FOLR3 LGALS3 CLINT1 LINGO1 SARS2 NMRK1 CCL14 IGFBP5 TNFSF12 SIGLEC7 SPP1 AGRN NTM PRSS2 CD4 BTC REG3A CA10 COLEC11 CRISP2 IL1R1 CHRDL2 RFESD CALB2 UNC5B PRDX6 ASPH ANGPTL1 DOC2B BPHL PELO FGFRL1 NCAM2 HYAL1 CAMK2D PGP UST ART4 F10 LRRTM4 SHH PDXK GLO1 ARSK CNTFR GCA HSP90B1 FAM151A ADAMTSL2 ARSA MMP16 SAR1A CYTL1 SEMA5A TALDO1 FGFBP3 DNAJB4 BST1 GZMM ACVRL1 AS3MT S100A14 HDHD3 HRG DECR1 SERPINF1 TNC OLA1 STC1 TPST2 PPA2 CTSV APOA5 PBRM1 SIGLEC12 UGT1A1 ETFA SIRPA TREM1 ENO3 MGP VSIR GNPDA1 IL15RA PSG4 IL10RB SPINT3 CARHSP1 VOPP1 KLK11 TWSG1 CADM1 PCSK9 PCOLCE TG LGALS3BP ARSB TRDMT1 LUM ATP1B2 CBL DCTD CD5L IFNL3 OLFM1 CTSD ALDH6A1 MLN ACBD7 CYB5A GNMT B4GALT7 XCL2 DTYMK CST5 CCN5 YWHAE FOXJ2 FGL1 KLC1 CETN3 LGALS4 COMT CCL5 TMEM132A MFGE8 ANXA4 CYB5R2 APEX1 PPID GDI2 LGALS9 NQO1 TGM3 IL1RN MAX SDF2 SPHK2 NHEJ1 INHBC ASPN WFDC1 CRIPTO ATOX1 CXCL5 RNASE4 PRKCB ACAT2 CPM ENTPD1 PCNP BMPER DTD2 CSF1R GNPNAT1 CCDC126 LRP8 VASN NMRAL1 RTN4IP1 FETUB GP5 TPSB2 FBLN1 PRG3 MAPK13 SERPINB8 ACOT8 AARS1 PDGFC ROR2 RAD23B PSG5 LDLRAP1 MSMB LGALS2 HEXIM2 CCN4 GPC5 IGFBP3 DPT

Column: 10519_2025_10233_MOESM1_ESM.xlsx-S3_offspring_bw-Unnamed_1; 10519_2025_10233_MOESM1_ESM.xlsx-S4_maternal_effects_bw-Unnamed_1; 10519_2025_10233_MOESM1_ESM.xlsx-S6_fetal_effects_bw-Unnamed_1
Genes (1646): POSTN PYY USP15 DNAJB12 MLYCD IL17RA SHH DEFB104A CCDC134 APP FGL2 CD8A TXNL4B PCSK2 LIFR ERAP1 PRSS27 PROS1 LIMA1 PKLR PNLIPRP1 A4GALT FOLH1 LRP10 ANKRD27 ART3 MDGA1 CX3CL1 PROC SHMT1 TNFSF15 F2 LRIG1 MX1 CHAD RBP5 TLE5 SLIT2 AKR7A3 LECT2 NDST1 TMEM9 RARRES2 C1QTNF3 SH3BGRL2 HK2 NTNG1 BTD SERPINA11 ALPG NCAM2 DTD1 CROT WFIKKN2 UAP1 FIS1 MAN1A2 UNC5B FTL DARS2 ITGA2 CNP GSTZ1 RAB22A LEAP2 SPHK2 TNFAIP6 ADH4 RSPO1 SH3BGRL3 KRT20 DBI PDE4A CCL28 RGMB LACRT CTRB1 P4HB PPIC LGR5 CA11 ANGPTL1 LGMN USP8 LGR4 VWF AGT APOE KLK12 IL17RD APCS PLXNA4 SCG3 CRYZ EFS BOLA1 SFTPD CD68 ALDH2 FGL1 ARHGAP45 GLO1 TFRC TNFAIP8 KL NT5DC3 BID CASS4 SNX1 PMM2 DLL1 SWAP70 MAPK9 TIMP2 ADH6 LRPAP1 ESS2 TXNDC15 GLB1 PPT1 DUSP28 S100A12 MMP16 IGFBP3 NUDT2 IL1RN DSCAM GLUL B3GNT8 ZYX NPTX2 THG1L MASP1 NFASC ARB2A POGLUT3 NUDT9 CD160 TRIM3 LRRC15 UBE2F TRDMT1 LAYN OMD RFESD PARK7 S100A7 CTSS VEGFC GBP2 BIN1 NT5E MAP3K3 ART4 NMT1 UBE2N APOA1 RPE TSG101 KRT5 THBS1 CCS GRAMD1C AS3MT MYBPC1 GREM1 NME4 S100A6 UCMA NOG ATOX1 GXYLT1 SERPINA3 CAMP PGLYRP1 CRAT ACADVL CLEC3B S100A16 GFRAL CTSE CRIPTO SIRT3 TNFSF14 NPNT FJX1 FLRT3 CADM1 PATE4 HHIP METAP1 ADSS1 MTHFD1 HEXIM1 KDR CTSB CERT1 COL6A2 FCRLB SERPINA5 MCL1 SNAP29 NLGN1 BPI MMP19 TARS1 HAGH MOB1A PRDX3 NID2 MPST DECR2 IGFBP6 PRXL2A PZP CDKN1B NMB IRAK4 LBP REG3G IVD LIPN IL5RA CRYGD MFGE8 HPCAL1 TREM1 GNLY TMEM132C ABHD10 ST3GAL1 CNTN1 ENGASE LOXL3 DCXR FAM177A1 LARGE1 MANBA TAX1BP3 PARP1 ITLN1 ACY1 ICAM5 CSF1R HAPLN1 ACAT1 SELP AGAP2 TP53I3 AP2A2 GPC6 TNFAIP3 PDK1 PUS1 SLAMF6 PGM1 IL22 PPIL1 STX7 SF3B4 CHGA REG1A ULK3 TCN2 NPL FKBP7 MUSK CRADD NRP1 COL6A3 CMBL B3GAT3 RRM1 CD274 TES PLXNA1 ARRB1 CDON TMEFF1 GC OGN FGFR3 KLK7 UGDH TYRO3 MCEE ST6GALNAC6 CXCL9 PDGFRB INHBA PXDN COL15A1 CLEC12A ATXN3 LDLRAP1 ARL3 ADAMTSL1 TWF1 NQO2 PPA2 NOTCH1 NAPG SBDS GMFG GSTT1 CAPG EREG PDXK NSF IL9 BMP1 IL27RA TLR3 TFF1 CBLN1 IL17B MBL2 CAT GMPR OAF ANGPT2 PXYLP1 GUSB PSG9 ESAM CD200 ASF1A CCDC80 CARHSP1 ASRGL1 AMY1A PTGR3 GSTA1 FMOD RAD51D CEACAM8 STARD5 ANG CDHR5 CDCP1 DKKL1 H1-10 MFAP2 SERPINF1 MANSC1 NHEJ1 SIGLEC1 TNFRSF17 TXNDC5 TNC CPQ SIGLEC7 WIF1 LGALS2 LSAMP CCL14 REN CPB2 NEGR1 TGM4 TBCE NAGPA SVEP1 GLIPR1 COL18A1 MYORG MCF2L PSAPL1 SPINK7 CXCL12 IGFALS ADAMTS5 CEL NQO1 AMIGO2 GLRX PLCG2 ERO1B S100A14 EPHB6 GP6 GNPNAT1 FAIM CHKB RAB2B ADAMTS13 GRN PLXDC2 LILRA6 IL16 APOBEC3G LYPD3 TLL1 BLVRB GAPDH ISLR2 MTHFD2 HGD KNG1 CCL3L1 TALDO1 SPON2 TLR1 RIPK2 RAB31 BPNT1 APOC1 CBL PAM CYRIB VAT1 CD4 HSPA13 MPO DNAJB1 PCOLCE PDIA5 CNTN2 PRCP SEMA6B CTSH ECI2 IFNL3 IRAG1 SIGLEC9 COL28A1 IHH CYB5R2 ENPP2 FGF23 CD59 LDHA GP5 SIGLEC5 MMAB MIA FGFBP1 FAM3B SERPINB1 PPFIA1 PIP4K2A CELA2A CLSTN2 LRRC4B ANXA4 GPC5 GBP1 UROD MYOM2 METTL24 ACOT13 IL1R1 PTGFRN TREML2 MLN CCL22 ASPH C1R B3GNT2 IFNGR1 SCARF2 HTRA1 IL22RA2 RPIA PPP2R5A CHRDL2 HINT1 XPNPEP1 DPY30 SDF2 LYPLAL1 SIGLEC6 GPX7 PTEN FBLN1 BMP7 CCL27 IL1RAP NAP1L4 CHMP2B F5 SH3BP2 GALNT16 TAPBPL SDCBP2 LGALS9 IGFBP7 TPI1 CPN2 EPHA5 TFF3 NEO1 KREMEN1 TNFRSF11B DEFB1 ACP5 SEMA4A LRP11 CTRB2 CCN5 CPLX2 CLEC1B AKR7A2 OLFM3 DARS1 HSF1 C1QL1 IL11RA PFKM RABEPK PPCS PPP1R14A SOD3 MMP8 ANXA1 PCSK7 QPCTL SIAE CLINT1 RALB C1RL TFPI2 GLIPR2 CREB3L4 DKK3 CHST15 ZG16B DSC2 UNC5D VTN NFKB1 CMPK1 MGAT1 NECTIN2 MVD LRIG3 SIGLEC14 UXS1 PLXNB2 KLK13 TAGLN2 CRNN AK1 DYNLL2 HMOX1 MATN2 PLAT ELANE FCN2 ATF6 MGAT2 FER CA1 SELE MMP2 RNASE4 SOST CD5L CA6 FAM234B APMAP PSME1 PKDCC ACBD6 SEZ6L LGALS8 A2M SLITRK5 ELMO1 FGFRL1 RPN1 IL6ST JAG1 SPINK6 APRT PDHX MDGA2 CFI FAH TNFRSF6B FTCD APOL1 CFH PRKCA MANF VIT PDCD6IP DNER PSME2 KCNAB2 WARS1 CHST4 MMP10 ADI1 WFDC5 AKR1C3 ACBD7 CXCL1 ATRN IL18R1 RRBP1 HMG20A SCARA5 COLEC11 PNP MAP2K3 ECI1 KLK3 FCGR2B RTP4 UGT1A6 CDH17 RRAS2 PDE5A HEBP1 ATP1B2 CD7 ADH1A IDO1 PGLS CILP2 TK2 DCTD RTN4IP1 ITIH4 CLPS HDGF INHBC PGLYRP3 LGALS3 OPCML PCDH10 DOK2 DTX3L NSFL1C PF4 TMEM106A BTC HAVCR2 BMPER APOF SYK REXO2 ERAP2 SEMA4D PDGFRL TNFRSF21 CREG1 B4GALT7 ECHS1 GSTM3 CNTFR BCL10 SEPTIN11 DEFB4A SERPINB8 LCN1 PCSK9 NTM KPNA6 STX1A RTN4R FAM151A SERPINA12 IL12B AGRN SERPINF2 NTN4 ERLEC1 AP1G2 OLR1 CD72 GSTM1 LDHC SERPING1 SNCA SOSTDC1 KLC1 LCT LAMC2 SEPSECS TPP1 CFD FABP2 GLCE ENPP6 ADGRG1 LY75 A2ML1 LILRB2 SCGB3A1 CHIT1 PTPRJ LRRC32 PGM2 REG4 QDPR CHL1 IDH1 CTSO IGLL1 CDNF ITIH3 MSR1 GPCPD1 SCIN RNPEP VWA1 CR2 GABARAPL2 PDGFRA HYAL1 THBS4 PENK EPHA2 CLIC5 THBS3 MRC1 KYAT3 PLXNC1 IL2RB BPIFB1 MET EPHB1 IGFLR1 CBR3 SPINT2 GOLM1 WFDC2 PRSS8 COMT ENTPD5 FRZB CCL8 CBLN4 GLRX3 NID1 NT5M IL33R PKP2 APEX1 NT5C3A CINP CCL4L1 MARK3 IL15RA LTF SPINT1 AMBP SIRPG HRG CHST9 RBP7 LDHB HDHD3 GCLM THYN1 ASPN GALNT3 CALCOCO2 IFNLR1 STIM1 PPIE PLD3 HPGDS SNUPN CD14 COL3A1 CPA4 PRSS2 CEMIP2 SPINK2 ADK SRL CPZ APOL3 RNASE1 TIE1 IGSF8 GCDH TNFSF13B TCEA2 RGMA LINGO1 ARPC1B ACADM KLK8 HSPH1 PRPSAP2 TGFBR3 CXCL10 SORCS1 ALDOC APOB CA12 RECQL SRGN ACVRL1 MTHFS PRMT3 IFIT3 TPSB2 NBL1 CARD9 SHBG ENTPD6 MYO6 TREML1 MATN4 DUT SFRP1 WFDC1 COMP HGF CCL5 WBP2 SEMA3G PTPRS DNPH1 NMRAL1 SAR1A TNFSF8 TNR CRTAC1 SULT2A1 FYN SIRPB1 VNN2 MAPK12 TNFRSF1B DAPP1 FOLR2 SCARF1 POLM BPHL BCAT2 RBM17 GFER PDLIM4 LMAN2 SEMA6A MMP1 GLYAT GZMA LRP8 PAICS GALNT13 NTRK3 MANEA DLD FSTL4 PLEKHA1 EPO PIGR AOC1 GRAP2 BPNT2 TNFSF12 ACSF2 HBQ1 A1BG ADH1C TMEM106B UBASH3B OBP2B OLFML3 NRP2 EGFR CCL16 KLRB1 RIGI PSMB4 CD300A CLMP HTN3 PPA1 GGPS1 UROS PSG7 NPTX1 SERPINA1 HOMER2 FUT3 DNAJC30 ADH7 G3BP1 ANTXR2 PIP CTSD TGM3 AMY2A CD55 CPOX NCR1 MDH1 PSG4 B4GALT2 STAT6 PYGL ALDH1A1 MSMP MAP2K1 LPO ADAM22 PMVK SAA4 CCL15 NELL1 PF4V1 LGALSL APOH RNASE6 PRSS3 COL9A1 GDF15 MAX KLK10 EGLN1 LANCL1 NOTUM NAAA EPB41 ITPKA PHPT1 NMRK1 HSPG2 MST1 NDRG3 MAPK3 SPINK5 PLA2G7 GATM TRIO SPARCL1 RAB21 CXCL11 EGF HS6ST1 CD36 PRKCB KIT CCN4 UBE2C CNRIP1 NAXE DHX58 IFNAR1 CLN5 SPOCK3 CPLX1 CHCHD10 GSTM4 VOPP1 GAA SLITRK1 IDI2 ASAH2 LRP4 INPP5B VAV1 MAN2B2 CCDC126 NECTIN4 NETO1 CCNH CFHR1 ADAMTSL2 KIAA2013 GPNMB SECTM1 KLK14 GZMB HDHD2 CCL17 MAPK8 RET DECR1 OLFM1 LGALS3BP ANGPT1 ARSB PTGR1 NRCAM EPHA1 PLAU CST1 CDH5 H6PD ENTPD1 RGS18 FAM20A CPB1 PCNP SCGN CHGB MAPK13 GNPTG SERPINB5 FLRT2 CSF2RB HEXB LAG3 SPP1 NCAN SRA1 PRSS1 MAPKAPK2 ARSK C1QTNF5 GRHPR PTPRU VWA2 CST7 NFU1 XXYLT1 PLA2G2A PDCD6 PGP GSR DDC PRSS57 MRC2 ISCU RAB6B SULT1C2 FABP4 RCN1 DOC2B SLAMF7 FCMR FAS ACYP2 SPOCK2 HS3ST3B1 VPS26A LY9 B3GALT6 TXNDC12 DAPK2 NME2 BDNF SLPI CSGALNACT2 ACAN RNASE2 PLA2G12B BOLA3 BOC AKR1B1 FBP2 OMG CALB2 MTMR6 PCOLCE2 B4GALT1 ST13 HP AIF1L PSG3 DDOST AMY2B MAD1L1 CRTAM DSG2 F13B JUND ECM1 RFK SEMA5A ALDH3A1 DNAJB14 GIP TIGIT GKN2 FUT8 ABLIM3 DNAJC17 TF KLB POFUT1 C7 SEC22A GUK1 NPPB RHOC EGFLAM TIRAP MTPAP BST1 NUCB1 CCL18 PC IL10RB EIF1AD PECR PLA2R1 NTRK2 COL10A1 DNAJB11 DNAJB4 PDCD5 ISOC1 DPT HADH TPSAB1 CCL3 MAPRE1 PTN SELPLG FH KLKB1 CFHR4 BCHE GCA FGFBP3 MYOC ABL2 MFAP4 IGF2R SERPINA10 TAGLN IL18RAP ETFA FLII REG1B PLOD3 SCO2 APOA5 SPINK4 CST4 PREP STX8 GNRH2 ACAP2 LHB ADGRE2 MTRF1L MMP13 CASP3 AP4M1 CPNE1 SCUBE3 ITPA DPEP2 REG3A MAN1C1 CSK RPS6KA1 FGR HTATIP2 PEAR1 PLTP RETN SLITRK6 HMGCS2 SEMA3E ALOX15B TESC ADAM23 HSP90B1 C1S ICAM4 LYN NMT2 RMDN1 PRSS22 DPEP1 STAMBPL1 IRF3 SMOC2 TGM2 GLTPD2 FHIT ALAD NT5C3B GP1BA TIMP3 IGFBP1 BRSK2 NANS EFNA3 SELENOW SMPD1 ADM2 EFNB2 BPGM ENO3 TCN1 HGFAC HNRNPAB RAB2A HAVCR1 DLK2 COLEC12 PIK3CG TIMD4 MMP9 SERPINH1 DKK1 PPID CST3 SH3GLB2 PLOD2 DLK1 NTF3 GGH MANSC4 COL1A1 PI3 CD46 FCRL1 EIF2B1 ARHGEF25 DMKN CHI3L1 SDSL STAT3 SPARC SERPINB4 GNPDA1 RIDA C1QC NIT2 MRE11 FKBP2 ENDOU PLAAT2 FBP1 TNFRSF19 FAM162A PRDX6 ENG CRYBB1 PCDH9 CACNA2D3 CTSZ CCL19 DEF6 SAA2 ISG15 CKMT1A OLA1 ARSA PLG UNC5C IGSF3 AFM DNAJC27 FSTL3 LCP1 C3 EPHA10 CST5 EMILIN3 BCAN DCTPP1 CA10 RBP1 EDIL3 NUDT5 RELT PNKP OXSM PCBD2 ARG2 YWHAB RNASET2 PLXND1 ARFIP1 CLSTN1 IL36R CTSV F11 CRABP2 MPPED2 THSD1 GFRA2 WFIKKN1 ACP1 CFL2 CCL11 MTFR1 CNTN4 GFRA1 GM2A TG CETN3 FCGR2A ANXA11 TMEM132D PDCD1LG2 QSOX2 POLI CSRP1 EVL FABP1 SERPIND1 LRRTM2 VSIR ROBO2 MMP12 FOLR3 SRI NOTCH3 LYZ DTYMK CRISPLD2 RBP4 FUT5 FCN1 VTA1 CPM ANXA2 SFTPB CNTNAP2 CD200R1 OXT HPSE GMPR2 YWHAE IL7R ACE CST6 POMGNT2 PLAUR COLGALT1 ADH5 FOXJ2 EFEMP1 PTPN9 STC1 EHBP1 PARVA RNASE3 CRLF1 PRG3 RAB1A PIANP TNFRSF1A CHI3L2 ECH1 APLP2 EDAR FAM20B YEATS4 NAE1 PLCG1 CCM2 GDF7 SULT1A3 TSTD1 MINPP1 COLEC10 EPHA4 CA13 GPC1 MFNG HSPB1 CHST11 FAM171B PTK7 ANXA5 SUB1 XRCC4 ZFAND1 GSN CRISP2 RAD23B IFNGR2 SPINK1 KIAA1549L AARS1 MIF MUC16 ESD ENPP5 POR IBSP CLEC4C HS6ST3 SMPDL3A CNDP1 FAHD1 ADA2 INHBB NUDCD3 DNAJA4 XCL2 GNMT SIGLEC12 CXCL5 NRXN3 C9 ARL4D PPP1R1A GZMK BDH2 UST NCAM1 ITIH1 CALCB FASN SERPINA4 EPHB4 GMDS PCBD1 SELL SEMA3C ICOSLG GORAB NLGN2 KYNU CYTL1 FOXO3 OLFM2 LEPR PLEKHA7 INSR EPHB2 IRF2 FGF2 NAGLU UPP1 SAT2 CCL7 TIMP4 CXCL6 LGALS4 IFI16 APCDD1 RSPO4 PELO SUMO3 AGFG1 ASIP GPT CPXM1 GREM2 DBNL SPATA20 ERBB3 IDI1 ESM1 UBXN2B PMM1 GUCA2B TREM2 TTL OAS1 SFRP4 CXCL16 FCGR3B PCSK1 IGFBP5 CTSF MGP HBEGF ADGRF5 VASN PDLIM1 AKR1D1 GHR PLEK OSMR CAPN2 UGT1A1 PSMD9 PRKCSH EFNA5 NDE1 CHST12 CNN1 CD300C COCH NCF1 QPCT RAP1GDS1 RRM2B FCRL6 PAK4 GCKR FBLN5 IL1R2 SERPINE1 TMEM132A KRT1 ACADSB HBZ MESD NT5C2 MAPRE2 CRELD1 CST2 CA8 BPIFA2 SIRPA ROR1 FCER2 TWSG1 AKR1C4 MAP1LC3A ST3GAL6 IL2RA POFUT3 C5 CYB5A SCUBE1 IL12RB1 B3GLCT PSMB1 NPTXR COL6A1 SPART ACAT2 TCL1A IGLON5 ALKBH3 PROK2 GDI2 SPINT3 TEC NPPA C1orf198 RARRES1 PEBP1 GSS CLEC4G F10 IGDCC4 THBS2 EBI3 LYVE1 HEXIM2 COL2A1 SARS2 HSD17B14 IL20RA PMEL PACSIN3 CAMK2D PTHLH ADIPOQ CNPY3 FGFR1 MXRA7 SAA1 VWC2 CCL23 AZGP1 C6 MAGI2 S100A4 AKR1A1 AGRP SERPINB13 PRPSAP1 VIM HIBCH CD58 MDK HAPLN4 ROR2 TFF2 NT5C TINAGL1 NTN1 POGLUT1 SORD FLT4 ST8SIA6 UBLCP1 FCGR3A SMAD1 TPST2 GAS1 FN1 BCAM CD209 S100A2 LUM S100A9 CA3 LRP12 SPHK1 ALDH6A1 CD48 ARHGAP25 ARF4 NISCH TMEM132B IL6R LCN2 DDT PSG5 GZMM FGG ENO2 CNTN5 LMAN2L CD33 PSAP FAP FETUB VEGFA ACP6 CLEC11A PGLYRP2 GSTO1 CRP SERPINA9 MMP7 ROBO1 GAS6 PDGFD AHSG CD163 CCL21 FCRL3 SLITRK3 NPW NNMT LRRC4C FAM3D C1QTNF9 INSL5 B4GALT6 C1orf56 IGF1R FKBP1B ERN1 FCN3 DTD2 CFHR5 TEK APOA4 HMBS CRHBP SV2A LEFTY2 C4BPA ARG1 CD86 ITIH5 LRRTM4 LAP3 IMPA1
